Gene lists read by software from the paper's tables and supplementary files (Rummagene). Names were converted to human gene symbols, whatever the organism studied; row order is not kept.

Genes (822): CD99, ANO2, BCL6B, PDE3A, RASIP1, NOVA2, SOX7, MBNL3, CARD10, C1orf115, WRAP73, LDB2, MAPK11, VWF, GRID1, SERPINA5, INMT, DPEP1, ATP8B1, IFNAR2, IGFBP4, YES1, NHLRC4, FERMT2, FBLIM1, GPIHBP1, FPR3, SLCO2B1, RIPOR2, ENPP1, DACT3, NCF4, PGF, PECAM1, HBB, KMT2D, ODF2L, APOBEC3D, SIPA1, SGO2, ACVRL1, EDNRB, WAS, FLT4, GPR82, CPT1A, PEAK1, PLEKHO1, CSPG4, FOXC2, CDH5, SH3BP5, OAF, ARHGDIB, CXCR2, MPZL3, ZNF521, NR5A2, HSPA12B, HOXC6, GRM8, TIPE1, NMNAT2, ZIC2, ADGRG1, PHLDA2, CDK8, BTNL9, GRK5, ABI3, PCDH1, CXCL12, ATP2B1, GPR20, NOTCH1, IBSP, CBR4, COL6A3, RUNDC3B, EFCC1, PDE9A, RNASE6, TIE1, ASF1A, MMP11, RCSD1, TCF4, ADGRG6, LMCD1, UBR1, NR2F2, TGFB3, CBX2, KIF14, NLRC3, INKA1, ELMO1, KLF16, NID1, DGKH, CRACDL, GPC2, HJURP, LAMA4, CCND2, EOMES, FOXL2, BGN, THBS2, ADCY1, SLFN12, CAV2, DIPK2B, SRGAP2B, COL3A1, TCEAL7, PLLP, PTH1R, WWC3, APLN, CD248, MYLK2, NES, CCDC102B, XAF1, KIF17, ETS1, CHST13, RASL12, ENG, PLPPR4, MPRIP, MMRN1, MAP1A, CETP, FHL1, TAOK2, MMP25, LMO2, TNFAIP6, PCDH17, CCDC3, CX3CL1, LPAR4, ID3, NXPH4, PLXDC1, TGFBR2, JAM2, PKIA, DLX5, NRROS, CDC27, SCHIP1, HRCT1, ESM1, INTS12, ACTG2, SNCG, GABRD, NOTCH4, MYCT1, CDC20, SULT1C4, NOSTRIN, SUCNR1, CD200, ELF1, RGS12, IGF2, COL14A1, NRN1, GBP4, CCNJL, TMX1, ADIRF, CDH6, ARID3A, TSPAN18, SPON2, DYSF, SYTL2, TLL1, SPOCK2, DCLK3, GIMAP7, ICAM2, VASH1, IL3RA, LAMC1, ROBO4, LRRC32, DGKZ, SIPA1L2, ARHGEF15, KLF11, KIAA0040, NDST1, CHST1, LZTS1, ALPK2, PABPC4L, CACNA1H, KCNMB1, KANK2, SHE, ADGRA2, HRH1, A4GALT, PLEKHG2, APLNR, MDFI, CALHM5, LCK, RAP2A, STK32B, ITM2A, ZNF283, LMO7, IFNGR1, BTN3A3, FILIP1, PODXL, IRX2, KIF26A, TMEM44, MAGI1, PIEZO2, FCN1, AFAP1L1, FOXP1, S1PR3, CD36, PNP, VWA1, PRSS35, SIX1, CLIC2, TK1, CDC50B, CPXM1, PLEKHG1, FARP1, SRARP, TPM4, GAS2L3, SOX18, ITPRIPL2, EXOC3L2, FOLH1, MFSD2A, SHLD1, FGF1, EPS8, ADGRF5, STARD8, KIF15, BDKRB2, LMOD3, HAPLN3, RHPN1, PPP1R14A, LGI4, CA5A, LYSMD2, IRAK3, UACA, IRAG2, CABP1, PALM2AKAP2, ARHGAP6, SPINK8, PCOLCE, AOC3, HTR1F, AQP1, MAML3, MEF2A, LDB3, SPRED1, SLC43A1, GIPC2, NPDC1, AGT, HBA2, GJC1, HSPG2, FMNL3, SEMA7A, GIMAP1, SEMA6B, RASD2, GFAP, RAPGEF3, NPR1, SENP7, PMEPA1, AFAP1L2, EXOC3L1, INHBA, ANKRD23, SGCA, SERTAD4, SLCO2A1, SLC7A11, KCTD20, LINGO1, VASP, RFX8, PDGFB, GUCY1A1, PAQR8, MPZL2, LPAR6, ECM2, RFX5, CYGB, CHRNE, GUCY1A2, ATAD3C, HEY2, RNF125, GFOD1, COL5A3, EBF2, SLFN5, TXNIP, FLI1, PDE7B, TBX15, PTPRG, SUSD6, SLC38A5, PROB1, TAL1, TBC1D10C, EGFL7, GRAP, OAS2, HGF, OR51E1, PPEF1, JAG2, CAVIN1, IRX1, TRAF3IP3, LCP2, FRY, SMOC1, GAS2L1, CD209, RILPL2, MMP9, FAM13C, TMOD2, RCN3, ITGA10, STARD4, DLC1, PRRT1, RNF152, DNAJC17, QPCT, RB1, CORO1A, OLFML2A, CASP1, SLC24A3, MPZ, ATP2A3, ACAN, TNFSF10, GYPC, ENTPD1, SLC14A1, RBFOX2, JARID2, MYOM1, COL15A1, CSRP1, SHANK3, GNGT2, JAG1, RUNX1T1, DNER, OLFML3, NUAK1, CYSLTR1, ZEB1, PALD1, COLEC11, PREX2, COL1A1, DOCK9, LIMS1, KLHL23, MAPRE2, FFAR4, APOBEC3C, IFFO2, ENPEP, DAAM2, TMEM119, RAMP3, ZIC1, NFATC2, GPR85, ARHGEF2, SEMA5A, ZBTB46, PDE8A, RBM20, FAM110D, SLC27A3, PARVB, MAST4, SNAI2, ZNF423, CLDN5, CX3CR1, TPPP3, CDC25B, CALCRL, PLEKHH3, TMOD3, CXCL9, MECOM, TMEM273, SWAP70, MICAL2, TMEM255B, FAM43A, HCFC2, F5, PRRX2, CAVIN3, NEDD4, NHERF2, ARHGEF1, PROCR, TBX2, MS4A7, GPR4, ARHGEF17, ADAMTSL2, CHRD, DEPTOR, TAMALIN, NGFR, PRKD3, ACKR1, MAP3K7CL, GUCY1B1, ANGPT2, CDK1, TRANK1, TRIM5, FXYD6, COL6A1, ATP8A2, EFNB1, NEURL1B, BCAM, SGO1, ABCB1, RANBP1, ARHGAP4, RYR1, CYTH2, FOXS1, SLC52A3, RBP7, SPINK5, ABCG2, SCUBE3, IRAG1, ZFHX3, PPP4C, SLC8A1, SLC9A5, GLI1, HLA-DRB5, FLT1, GIPC3, PLVAP, MRTFB, SH3PXD2A, TDRD10, PSTPIP1, NRXN2, TCF19, USHBP1, COL4A2, SMTN, CLEC14A, HRC, NPNT, ZNF763, SELP, RCBTB2, CCDC69, SETBP1, RASGRP2, LFNG, ECSCR, CARD8, GATA2, RAMP2, EGFLAM, KANK3, SYNPO, FMO3, SLC2A6, RBMS2, FOXD2, RASGRP3, CSF2RA, KNOP1, ARHGAP29, MCAM, CH25H, TRDN, TEFM, MMRN2, GJA5, EMP1, LPP, LEF1, MARCKSL1, CASP10, FAM241A, EFHD1, ASPN, PDGFA, EMX2, GRB10, C1orf54, LHX6, MYORG, FRMD8, DOCK6, ADAMTS2, APCDD1, MYOCD, S100A4, COL18A1, ANGPT1, MAN2B1, APOL1, KCNE3, DENND11, CNTNAP2, IL2RA, PTGDR, TRPC6, CLSPN, SEPTIN11, FRMD3, CRIP2, FAM78A, CPE, SLC18B1, ALPK3, HOXC4, CYTH4, ECE1, NRGN, CTNNB1, CACNA1C, HLA-DRA, TINAGL1, SEMA6A, SAMD14, MYL12A, MFNG, SPTBN5, RAPGEF5, ADM5, UBE2C, ACKR3, TMC4, ADCY7, FHOD1, AKAP13, HAPLN1, LNPEP, MSMP, VIP, KALRN, ARHGAP15, SP140L, TCF15, RALB, COLGALT1, SUSD2, BMPR2, PLCG2, EPS8L1, KCNJ2, TAGLN, THY1, NCOR2, TESC, PDS5B, RELL1, SEMA3F, C4orf33, PDE2A, CYTH3, ISLR2, ANKRD50, SPC25, SMAD1, PDE1A, PEAR1, GIMAP4, CLEC3B, OSBPL5, PDE1B, SOCS2, SYNPO2, LRRC8C, GPM6B, ZDHHC14, LGI2, RASSF5, HLA-DQA1, TBXAS1, SEC14L1, HTRA1, CSRP2, TBX1, NOTCH3, INSR, ZNF366, SYNE3, GJC2, ARHGAP31, SLC43A3, ARRDC5, PLXND1, CPNE5, FCGR3B, HIC1, TFEC, EDNRA, PTP4A3, RASAL3, ZNF852, TCIM, MSN, LRRC55, TNFRSF10C, MLKL, EBF1, PRKD2, FJX1, PPP1R16B, KCNN3, NXPH3, LAG3, HBA1, SPARCL1, INPP5D, SLC12A6, SHROOM4, KDR, GIMAP5, PRR5L, ADGRL4, MGP, CENPB, CDKL5, PRKCH, FAM131A, BAHCC1, CCDC50, AGFG2, ARHGAP26, ERG, CD34, ITGA1, LYST, CLEC11A, PCDH12, MYH9, IFI16, RBM5, HECW2, GALNT18, MEF2D, FOXC1, MYO1B, UNC5C, LDLRAD3, ADCY4, EMCN, ELK3, SOX17, JPH2, CYSLTR2, APOD, F2RL3, ESAM, ZNF703, POU6F2, TMEM74B, CDA, YPEL2, TNS2, TMEM204, MYH11, CCM2L, FXYD1, LRRC4, CAVIN2, RASGRP1, PTGIR, HAUS1, APOL3, PDCL, CARD16, GJA4, CCDC88C, HIGD1B, CD93, RGS5, FUT1, CCRL2, ADRB1, ANO1, DOCK10, SRGAP2C, FRMD4A, SVIL, CRISPLD2, FGD5, ARAP3, CDT1, SLC40A1, GIMAP8, EVA1B, CNN1, AVPR1A, COL1A2, ADAMTS4, ICA1, RASSF3, RAPGEF2, SSTR2, TP53I11, DUSP6, FSCN1, COL4A1, IFFO1, KCNE4, FAM167B, SMIM10L2B, ACTA2, NOS3, HEYL, PREX1, SEPTIN6, AGAP2, PGM2L1, BICD2, MGLL, TRIL, SH2D3C, HYAL2, ZNF597, KCNAB1, KCNQ1, ZNF467, HMCN2, ABCB4, TBX18, TNFRSF4, KCTD15, DLGAP5, WIF1, COL6A2, AEBP1, TNFRSF21, STAT4, ATP10A, NRP1, COXFA4L2, ZNF235, GPSM3, ARL2BP, HIP1, KLHL6, ITIH5, MEF2C, EMILIN1, PTPRB, GLI2, SCN4B, REM1, ANLN, ATP1A2, VSTM4, THSD1, DLL4, OLFML2B, SULT1B1, TEK, NRARP, GPR161, LIMA1, SNRK, HEY1, SLC6A1, ADGRL2, A2M, DLX6, DOCK4, PLXNA2, LIMS2, SLFN13, VSIG2
Column: 41598_2021_97970_MOESM4_ESM.xlsx-SuppTable3C_UPREGULATED-Gene_symbol
Caption: Supplementary Information 4

Genes (462): PLA2G2A, TRPM3, DSG2, ZNF326, NCKAP5, CYP4F11, HSPD1, SLC45A2, COX8A, TMEM59, CPA4, CRX, WWC1, RPL18, BTC, MAB21L2, CRYBG1, GGA2, TRIB1, PRNP, SPNS3, KLK10, PKP1, HNF4A, GLIS3, HILPDA, PBX3, NANOS1, FHIT, PAX6, CDH3, PRSS12, MAN2B2, SLC5A5, ARHGDIG, MT2A, EPB41L4B, NHERF1, PCBP4, IL33, BPIFB4, ADAD2, SLC23A2, BICDL1, GSTO2, NELL2, RPL32, RAB3IP, ABCA2, CDHR5, ADTRP, F2RL2, GDF11, SELENBP1, MT1G, TCEAL2, PLEKHH1, RPL35A, CLDN19, ATPAF1, PNCK, GLS2, SEZ6L2, RRH, OPHN1, FBXO32, SLC6A13, LHX2, ABCC5, TAX1BP1, CST3, CTSK, TCP1, ACO1, DHRS3, CDKN1C, CEP70, SOX10, IGFALS, COL8A1, SREBF1, GNGT1, STK24, ZNF106, PLAAT3, CHADL, SPEG, MT1E, CPXM2, CLTRN, NOL3, MST1R, AMTN, HSBP1L1, NPC2, SERPINF1, SERINC4, SHB, SSX2IP, DAAM1, FBP2, HOMER2, IRS2, COL8A2, GLB1L2, RASSF8, ARHGEF37, CCDC85C, RPS15, BSG, MRPS6, RIMS2, RHOBTB3, FXYD3, ATP1B1, ATP2B2, RORB, SCN3B, ABCA5, ERO1A, VTN, RPL19, MAP7D2, DHCR7, SHISA8, ACP6, RAX, FAM161A, NBEA, SDC4, CLSTN2, RARRES1, CRISPLD1, TPRN, SMC6, ATMIN, IMMP2L, CPEB4, TRPM1, LRRTM2, SFRP1, HSPA4L, OTX2, SLC30A10, PREPL, GLUL, RPS19, PCMTD2, SLC6A15, IGSF9, RAB27A, CLU, RPL36A, ABL2, PTPRZ1, RIMS1, ZNF676, DSP, APC, PCLO, RPL26, B4GALNT4, TMED10, RPL37, EFEMP1, NACA, LIMCH1, OSBPL1A, BCO1, RPL5, VEGFA, ATP6V1C2, CA11, FYB2, KRT19, PFKFB2, NOG, CLIC6, ABHD2, ILDR2, ANKRD30B, SEMA3B, CNKSR2, CYP26A1, ITGB8, TRPM7, DDIT3, RPS10, CA14, NYX, ENO2, PSG4, SLC4A10, ATP5PF, ODAM, BMP7, SLC27A2, RPL37A, ALAD, CD24, ACTR3C, DRAM1, PARD3B, MITF, EEIG1, FZD8, ALDH1A3, UQCRB, ALKAL2, KCTD4, ERICH2, PLK5, RPS27, ERMN, CRYL1, PNPLA3, RNF13, BEST1, PCP4, CTSV, GPM6A, SLC16A8, B3GAT1, LRRC42, PMEL, GPX4, ATP5MC2, CEBPB, SFRP5, HOOK1, SLC13A3, HSDL2, TYR, PLAAT1, MYO7A, FRZB, FMNL2, RBBP8, TLCD2, IFTAP, MAL2, MET, LYPD6, KLHL21, PRDM16, OGDHL, COX7C, DNAH14, SLC16A1, HACD1, HAS1, SLC4A5, TTC7A, NWD1, HDDC2, FBXO2, SLC6A20, RASSF6, LRAT, HEXA, MTCL1, PSMB7, RARRES2, COLEC12, TTR, MELTF, RPE65, BEST4, DCT, RGMA, SLC24A5, PRSS16, TMEM164, LRRC15, RPL24, MLANA, GSTP1, LMNTD1, CHI3L1, NUCB2, TOMM7, REEP5, SQSTM1, ST6GALNAC2, CD82, SLC4A2, TLCD4, ENPP2, PCSK1N, ROBO2, STRIP2, RPL7, ATP10B, CYP24A1, CDH19, BAMBI, CDH1, HHIPL2, TFPI2, TEX2, ADM, NSFL1C, CLIP4, ITGAV, PPARGC1A, SCG5, CDO1, C1R, CLUL1, PLD5, SPRY2, CDRT4, SLC39A12, BEX2, WBP2, CCDC152, SLC29A4, CP, LRATD2, BMP4, NEDD4L, RDH10, PEBP1, NR2F1, PKD1L2, PARM1, EEF1B2, ST13, ITGB4, GALNT10, SOSTDC1, SLC16A12, SLC2A4, PCDH7, KCNJ13, ERC2, CFAP91, DUSP26, KLK11, CXADR, PODNL1, INPP5K, RPS8, TMEM151A, SLC25A29, SPTBN2, PENK, SIX3, ALDH1A2, WWC2, FDCSP, MYRIP, MAP3K15, SOX9, PRKCZ, CFI, ANGPTL4, DMRTA1, FGFR2, NETO1, C1S, EZR, SOWAHA, SEPTIN3, NIPSNAP1, SLC5A3, RAB11FIP1, FAM110C, KLC3, MAOB, TYRP1, SH3RF2, RBP1, SLC2A1, RGN, CHCHD10, SCD, GJB1, GPNMB, ATP1A3, SAG, TSPAN10, PLIN2, PTGDS, PDPN, SPOCK1, GRB7, LIPE, RGR, COL20A1, FAM124A, CRYAB, ANKRD18A, FOXO6, RPS2, DUSP4, MCFD2, FAM13A, RLBP1, LARGE2, SLCO1A2, PIANP, ENPP4, CHD5, TMEM72, SEC14L2, EFNA5, CTH, MEIS2, SNRPN, LMO1, ARL9, ERICH5, GALNT12, RPL10, C2orf72, TSPAN8, CNGB3, MFAP3L, VEPH1, C1QL1, SLC2A11, COL4A3, RPLP1, FLRT2, CAMSAP3, PTCD3, ROM1, GPRC5A, CYB5R2, TMEM98, TPD52L1, SLC6A8, AHCYL2, ARHGEF3, RPS6KA6, SERPINE3, CCL18, PRSS33, CXCL14, TSTD1, RBM47, SCGB1D2, RPL31, MAB21L1, TTC3, TTLL4, GRIA2, RPRM, RORC, CLGN, SEMA3C, ENPP5, RHOBTB2, REC8, SLC22A8, FMN2, LYPD6B, RELN, AHNAK2, TMEM139, WFDC2
Column: 41598_2021_97970_MOESM4_ESM.xlsx-SuppTable3D_DOWNREGULATED-ENSEMBL_ID
Caption: Supplementary Information 4

Genes (465): KRT19, ENPP2, DUSP4, ACTR3C, CRYL1, GRB7, RBP1, FAM124A, RPRM, SOX10, MAL2, NBEA, TMED10, OSBPL1A, FXYD3, SCGB1D2, SEPTIN3, CCL18, LIPE, ADTRP, CTSK, CD24, CLUL1, ST13, ATMIN, SLC25A29, SIX3, LRRC15, TYR, CTSV, EFNA5, ABL2, RPL10, PCDH7, GJB1, SAG, CYP26A1, FBXO2, CCDC80, CXADR, ACP6, ALDH1A3, PENK, COLEC12, DAAM1, CFAP91, SELENBP1, KCNJ13, COL4A3, RASSF8, ARHGEF37, LIMCH1, ERMN, TCP1, CYB5R2, CRYAB, ZNF676, SLC29A4, TRPM3, GPNMB, WWC1, MAP7D2, VEGFA, PKP1, CEP70, TMEM59, RARRES1, GLUL, PRSS16, DSP, CCDC152, APC, LRRTM2, GALNT12, CXCL14, SH3RF2, HDDC2, LARGE2, SERPINE3, RPL35A, SCN3B, RDH10, CHCHD10, FMNL2, ITGAV, MITF, PARM1, RPS8, PCBP4, SLC16A8, RPL36A, OGDHL, FOXO6, NELL2, CDH3, HYDIN, OTX2, ABCC5, RHOBTB2, SLC6A20, REEP5, C1QL1, SLC16A12, GPM6A, FBP2, LMNTD1, RGR, AMTN, DUSP26, RAX, RPS15, MYRIP, CRYBG1, RPL26, TYRP1, TSTD1, ROBO2, CPXM2, SEMA3C, SPNS3, CPEB4, KLK10, CDH19, WWC2, PNPLA3, BSG, NOG, CA11, RPL19, SOX9, PDPN, SLC5A3, GALNT10, SLC24A5, SLC6A8, ABCA2, C1R, VEPH1, PCMTD2, SLC4A10, PREPL, PIANP, SERPINF1, PBX3, PKD1L2, ZNF326, NCKAP5, BMP4, RBM47, DDIT3, CPA4, FDCSP, SEMA3B, SOSTDC1, RPL37A, RPL32, ALKAL2, GLS2, RASSF6, PTCD3, RPS6KA6, VTN, MAP3K15, SLC4A5, RHOBTB3, ERC2, ST6GALNAC2, ATP1A3, RARRES2, PLEKHH1, SREBF1, PCP4, SEC14L2, CA14, CYP4F11, GDF11, TEX2, BMP7, ERICH2, KCTD4, NOL3, LHX2, ADAD2, ANGPTL4, SLC45A2, MAN2B2, MLANA, RPS19, RPL37, ATP2B2, COX8A, MAB21L1, LRAT, DHRS3, ATP10B, MAB21L2, ODAM, COL8A2, PRSS33, BAMBI, TMEM139, MT2A, PLAAT3, PLAAT1, HOMER2, PLA2G2A, DSG2, LMO1, GLIS3, IMMP2L, TMEM151A, CDKN1C, EZR, CST3, TMEM164, PRKCZ, C2orf72, NUCB2, PLIN2, CLIP4, EEF1B2, SEZ6L2, NR2F1, DRAM1, PRSS12, TLCD4, SOD2, ADM, SPTBN2, CP, ALAD, IL33, NWD1, WFDC2, LYPD6, PEBP1, DCT, SLC23A2, PLD5, SLC30A10, TTR, IGFALS, CLU, BCO1, LRRC42, ENPP5, GGA2, SLC16A1, RPS27, PRNP, SPOCK1, LRATD2, HEXA, MRPS6, ERO1A, ENO2, BEST4, INPP5K, TPD52L1, MYO7A, FLRT2, CRX, UQCRB, CDH1, PSG4, C1S, ABHD2, ARL9, SFRP5, SPRY2, F2RL2, PTPRZ1, SLC2A4, RAB27A, FAM13A, TMEM72, TRPM1, TAX1BP1, PSMB7, HAS1, TLCD2, NACA, SLC22A8, ATP1B1, ABCA5, IGSF9, SHB, GSTP1, GPX4, HNF4A, TCEAL2, RGN, CCDC85C, OPHN1, TRIB1, SCD, BTC, BICDL1, EFEMP1, NETO1, FAM161A, RIMS2, HILPDA, COL8A1, SDC4, RORB, RPS2, MCFD2, NIPSNAP1, SLC13A3, TFPI2, PAX6, PCLO, AHNAK2, CHI3L1, RBBP8, FZD8, PCSK1N, REC8, ARHGDIG, RPL31, RPL24, TRPM7, CAMSAP3, SMC6, CHD5, ATP5MC2, TPRN, TTLL4, DMRTA1, PFKFB2, NPC2, NEDD4L, TOMM7, MAOB, WBP2, RGMA, RPL7, SCG5, RORC, FAM110C, IFTAP, ROM1, CFI, ATP6V1C2, SHISA8, ANKRD30B, HOOK1, FYB2, SLC2A1, RAB3IP, AHCYL2, SSX2IP, PODNL1, EEIG1, ARHGEF3, RAB11FIP1, EPB41L4B, SQSTM1, TTC7A, FMN2, GLB1L2, SLC6A15, RPS10, HSBP1L1, ATPAF1, HHIPL2, NYX, STK24, MFAP3L, SOWAHA, RPE65, CLSTN2, BPIFB4, SLC27A2, SLC5A5, MTCL1, KLC3, ENPP4, PNCK, SFRP1, MT1E, MELTF, SNRPN, CDRT4, SLC6A13, PTGDS, ERICH5, LYPD6B, CLGN, DNAH14, IRS2, SLC4A2, FGFR2, FRZB, ITGB4, KLK11, HSPD1, ZNF106, CRISPLD1, SLC2A11, BEX2, SLC39A12, PARD3B, NHERF1, CTH, RRH, TSPAN8, HSPA4L, DHCR7, RPL18, MST1R, RELN, GRIA2, CD82, COX7C, CLDN19, FHIT, PMEL, ALDH1A2, GNGT1, SPEG, B4GALNT4, CYP24A1, GPRC5A, SLCO1A2, MET, NSFL1C, HSDL2, PRDM16, RPL5, FBXO32, CDHR5, CLTRN, CNGB3, ATP5PF, COL20A1, CLIC6, RIMS1, TSPAN10, BEST1, CNKSR2, MEIS2, ILDR2, TMEM98, RPLP1, GSTO2, MT1G, B3GAT1, HACD1, STRIP2, ACO1, CDO1, CHADL, PPARGC1A, ANKRD18A, SERINC4, CEBPB, KLHL21, TTC3, ITGB8, RNF13, NANOS1, RLBP1, PLK5
Column: 41598_2021_97970_MOESM4_ESM.xlsx-SuppTable3D_DOWNREGULATED-Gene_symbol
Caption: Supplementary Information 4

Genes (453): PLVAP, HILPDA, PREX2, BMP4, ABCB4, GPM6B, PRDX5, RAX, GJC1, C11orf96, RARRES2, PECAM1, CCDC102B, CLGN, SERPINA5, SCG5, RGS5, PCDH7, CPNE5, DDX3Y, BCAM, WWC1, FIBIN, MGP, FLT1, BGN, CD34, ERMN, FCN1, TIE1, LHX2, RPS29, CDKN2B, WIF1, ENO2, GUCY1A1, APLNR, MYDGF, SNRPF, MECOM, COL6A2, GPNMB, CHI3L1, GPX3, KRT19, MEGF6, NRGN, ACTA2, LRRC32, PRSS33, ITGA11, THBS2, LINGO1, NCAM1, C1R, LYNX1, CA12, CHPF, PIM3, NCDN, TBX2, ACAN, NHERF2, MET, TMEM151A, PLCD3, ENG, MYO1B, TINAGL1, RPL7A, MYRIP, MARCO, SLC40A1, B4GAT1, NOTCH4, CLIC6, CRISPLD1, SERPINE3, FILIP1, TMEM98, ATP1A2, SMPD4, OLFML2A, PCP4, CD248, COL5A3, FGD5, TPD52L1, LIMS2, TGFB3, CAV1, FGF1, ANGPT2, CHRNA3, SYNPO2, FXYD1, PPP1R9A, DDIT4, COL4A2, FCGBP, IER2, CXCL12, EFEMP1, JPH2, SLC38A5, C1S, TRH, PCDH10, SFRP4, OCIAD1, PACSIN3, FDCSP, ZNF793, MCM5, TMSB4X, CNGB3, LMO2, THY1, CP, FGD6, SPOCK2, ITM2A, NT5DC2, IRAG1, PMEL, EMILIN1, ROBO4, TRPM1, PCLO, CACFD1, PPP1R14A, HSPG2, GJA4, LRAT, SPOCK1, PCDH12, CLEC14A, CD93, GUCY1A2, CLU, NOSTRIN, UCHL1, PIP5K1A, COL8A1, FYB2, ESAM, ABCB1, EGFL7, GPR4, ARPC3, LFNG, GAP43, GPR143, C1QTNF6, PTPRZ1, EMCN, GAS6, ABCC5, LDB2, SLC2A12, PRKAA2, TTN, PRND, SULT1C2, PCBP4, SSTR2, ZBTB16, KIF21A, PODXL, WNT2B, TMEM204, PGF, MYRF, BCL6, COL5A1, TIPE1, CRIP2, PRELP, GGT5, RGR, EBF1, GRAP, SUSD2, NOTCH3, S100A9, SLC2A1, IBSP, KIAA1755, COL4A1, IGFBP4, ITGA1, CRYAB, HNRNPA0, TCF7, INHBA, CD24, RPE65, LUM, F2RL3, COL3A1, SPON2, ALDH1A3, CNN1, NGFR, PIM1, APOC1, ITGB8, NPFFR1, FMOD, HIC1, CSK, KCNN3, FAM110D, COXFA4L2, PLXDC1, CST3, TRPM3, SPOCD1, ADTRP, CAPG, QPRT, S100B, PODNL1, STRIP2, SYNPO, CRYBG1, MCAM, CCL13, NID1, ANGPTL4, SYNGR1, NWD1, RASIP1, EDNRA, S1PR4, SEMA3G, TTR, TYRP1, KDM5D, ACTG2, IL21R, SOX7, CXCL14, AGT, ATP6V0E2, PLTP, SEC61G, HTRA3, BEST1, CDH3, FBXW5, FXYD6, CIC, SEZ6L2, PTGDS, MAT2A, VEPH1, H4C3, ENPEP, CD9, HBA1, RRAD, PLEKHG2, BEX1, DUSP4, KRT14, TAP2, DCN, TTLL4, TMEM132A, NBEA, SELPLG, TRIM47, RAMP2, BMP7, ADGRF5, HMOX1, PTPRF, TMEM176A, ADAMTSL2, BHMT2, CPXM1, APLN, PDPN, ID3, RPL22, SFRP1, SEC14L2, KRT7, F5, ADGRA2, SERPINF1, IFITM10, DIPK2B, ADAMTS4, SIX3, AEBP1, ST6GALNAC2, KIF1A, ENPP2, GJA5, STAB1, BCL6B, VOPP1, INAFM1, GPM6A, TLCD4, ECSCR, TFPI2, COL1A2, LOX, SLC45A2, CCN1, LGI4, ADGRL4, ZNF366, VPS18, APOE, SH3GLB2, NR4A2, CRB2, RBP1, PTGIS, ARHGEF15, CLDN19, IGF2, TAMALIN, SLC6A20, POSTN, NEURL1B, LPAR6, AQP1, IL33, TPPP3, CSPG4, HLA-DRB1, COL9A2, PLEKHB1, COL15A1, TPSB2, ABCG2, ASPN, TAGLN, CLDN5, TEK, ERG, PRR15, JUNB, DNER, AK4, HLA-DQA2, FOXS1, CD36, GIMAP7, OTX2, MYO1C, ITGA5, JAG1, CPXM2, RIMS2, SLC6A13, CTSV, YIPF3, C3, SH2D3C, MAB21L2, CTSD, VWA1, EHD2, FOSB, TRDN, SMTN, CAVIN2, OXTR, TF, GADD45B, RPL17, RPS4Y1, GIMAP8, ACKR1, FRMD8, HAPLN3, SRF, ANKRD1, VWF, MITF, HBB, CLEC11A, FAM43A, PLD5, SEMA3F, RLBP1, FHL1, CADM3, SLC25A29, CLSTN2, TSPAN10, HRC, MYH11, SDC4, KDR, ESM1, BTNL9, HBA2, MAOB, ARPC4, TPRN, RNF187, ADCY4, NOS3, FLT4, LY6H, RARRES1, FAAP100, GFAP, FXYD5, COL1A1, ACVRL1, THSD1, RAMP3, VEGFA, TCEAL2, PCDH17, MFSD2A, NES, CAVIN3, FOS, NHERF1, NPTXR, SCG2, SPP1, PNPLA3, WFDC1, TMEM130, BEX2, ATP1B1, IL32, CD52, BASP1, ITGB2, USP9Y, CYGB, SOX2, RAPGEF3, ISLR, SEMA3B, SFRP5, COL6A3, MMP9, PTPRB, EEF1A1, SEMA3C, ASPHD1
Column: 41598_2021_97970_MOESM5_ESM.xlsx-SuppTable4A_PC1-Unnamed_0; 41598_2021_97970_MOESM5_ESM.xlsx-SuppTable4B_PC2-Unnamed_0; 41598_2021_97970_MOESM5_ESM.xlsx-SuppTable4C_PC3-Unnamed_0
Caption: Supplementary Information 5

Genes (432): MYRIP, GFAP, NCAM1, ROBO4, GAS6, ARPC4, F2RL3, SLC6A13, FRMD8, TRPM3, BGN, CACFD1, SOX2, CD52, TRIM47, PRDX5, LRAT, RNF187, GJA5, ERG, CNN1, B4GAT1, CD93, CA12, DNER, WIF1, RGR, SLC45A2, FCGBP, PCDH7, ESM1, RPL22, MAT2A, STRIP2, MAB21L2, EDNRA, RPS4Y1, CD36, HSPG2, GPNMB, MFSD2A, DDX3Y, GPM6B, ZBTB16, PGF, KIF21A, TTLL4, SPOCK1, PCBP4, COL5A3, FYB2, CXCL14, CP, PLD5, MECOM, ENPEP, GGT5, CLDN19, ADGRF5, AQP1, KDR, SLC25A29, SCG5, S100A9, CDH3, BHMT2, SMPD4, MCM5, FXYD6, FAM43A, RAX, MET, BEX1, ITM2A, SYNPO, CCN1, CD9, FHL1, RPL7A, THY1, TPPP3, MYH11, JAG1, TSPAN10, FDCSP, CD34, HLA-DRB1, CCDC102B, RPL17, EFEMP1, COL1A2, ITGB2, RBP1, UCHL1, ABCB1, SPOCK2, SLC2A12, CRISPLD1, ITGA11, TGFB3, CD248, PNPLA3, RAMP2, VOPP1, IGF2, NES, LYNX1, TMEM98, MARCO, ADGRA2, MMP9, LINGO1, PLXDC1, WFDC1, SEC14L2, ATP1B1, TMEM151A, CAPG, C3, IL33, JPH2, PACSIN3, ADGRL4, PMEL, TMEM130, EGFL7, PLTP, FAAP100, PIM3, C1S, CLGN, ERMN, MYO1B, SMTN, NCOR2, ZNF793, YIPF3, CSK, SOX7, SLC2A1, ENPP2, ADAMTSL2, TPD52L1, SEZ6L2, BCL6B, CRB2, PTGIS, ISLR, TIPE1, TF, TMSB4X, TFPI2, TPRN, PLEKHB1, FBXW5, LMO2, NEURL1B, ITGA1, GPR143, CYGB, PCDH17, HLA-DQA2, PECAM1, CXCL12, TMEM204, KRT7, SERPINE3, RRAD, SRF, LGI4, LIMS2, SERPINA3, ABCC5, WNT2B, IFITM10, FOS, KIF1A, EEF1A1, QPRT, ASPHD1, COL4A1, COXFA4L2, FXYD1, FILIP1, TBX2, CPXM2, BMP7, FLT4, PRELP, SERPINF1, NID1, MITF, OCIAD1, COL15A1, ADCY4, ANGPT2, GAP43, PIP5K1A, KDM5D, S100B, CLDN5, PTPRB, TCF7, COL1A1, NCDN, TMEM176A, GADD45B, VEGFA, CLSTN2, SPON2, CLEC14A, ARHGEF15, PIM1, TINAGL1, PLVAP, LOX, EXOC3L2, IER2, PLEKHG2, THBS2, SLC40A1, HILPDA, RAPGEF3, ACKR1, TCEAL2, LHX2, SIX3, FMOD, ENG, ABCB4, EBF1, MYDGF, IL32, AK4, FGF1, CHPF, DCN, FOSB, FCN1, SPP1, HBB, BCL6, STAB1, PTPRF, COL8A1, COL4A2, LFNG, RIMS2, SUSD2, GUCY1A2, COL5A1, AGT, GPX3, BMP4, LRRC32, PRR15, IBSP, IGFBP4, SYNGR1, POSTN, CDKN2B, ADTRP, RAMP3, RARRES2, PPP1R9A, CLIC6, CTSV, COL9A2, MAOB, KIAA1755, ATP1A2, CIC, WWC1, SPOCD1, CADM3, NT5DC2, SSTR2, CD24, ARPC3, ACTA2, CPXM1, COL6A3, RLBP1, CRYAB, SLC38A5, CAVIN2, SNRPF, TAGLN, SFRP1, ASPN, PTPRZ1, ID3, FOXS1, RGS5, PDPN, HNRNPA0, PCDH12, TLCD4, PRSS33, CHI3L1, ITGA5, BEX2, MYO1C, OTX2, FLT1, PTGDS, THSD1, SELPLG, PPP1R14A, VWF, C1QTNF6, NR4A2, APLNR, ALDH1A3, FIBIN, NWD1, PODXL, HRC, EMILIN1, SEMA3G, CRIP2, KRT14, IRAG1, NGFR, GUCY1A1, TYRP1, PCP4, HTRA3, SCG2, NOSTRIN, SEC61G, GJC1, NPFFR1, ANKRD1, DDIT4, BASP1, IL21R, APOE, SH2D3C, CNGB3, GIMAP8, CST3, KCNN3, MYRF, FXYD5, SLC6A20, ANGPTL4, MGP, HIC1, HBA2, KRT19, RARRES1, TIE1, SFRP4, S1PR4, SH3GLB2, NBEA, HMOX1, TTR, BEST1, GRAP, PRKAA2, CHRNA3, TPSB2, SULT1C2, ACVRL1, LUM, VWA1, RPE65, GIMAP7, PCLO, SERPINA5, FGD5, NRGN, JUNB, GPM6A, CCL13, DIPK2B, FAM110D, ADAMTS4, TRH, LDB2, SDC4, TAMALIN, PODNL1, DUSP4, PREX2, TTN, VEPH1, ACTG2, ABCG2, EHD2, INHBA, EMCN, PLCD3, RASIP1, C1R, COL6A2, ITGB8, CPNE5, NOS3, CSPG4, USP9Y, LY6H, CAVIN3, SYNPO2, TEK, PCDH10, SEMA3C, ATP6V0E2, TRPM1, NOTCH3, HAPLN3, MEGF6, ENO2, GJA4, ESAM, PRND, BTNL9, F5, ECSCR, NOTCH4, SFRP5, ACAN, CLEC11A, ZNF366, SEMA3F, TRDN, CAV1, FGD6, CTSD, GPR4
Column: 41598_2021_97970_MOESM5_ESM.xlsx-SuppTable4A_PC1-Unnamed_1; 41598_2021_97970_MOESM5_ESM.xlsx-SuppTable4B_PC2-Unnamed_1; 41598_2021_97970_MOESM5_ESM.xlsx-SuppTable4C_PC3-Unnamed_1
Caption: Supplementary Information 5

Genes (409): HDAC2, ACTG1, POU2F1, TBX5, CUX1, IGF2BP3, KMT2D, SLIT2, MMP14, BMP4, FN1, GATA4, ACSL5, H2AX, LGALS3, RHOC, NEDD9, IL17A, ZFYVE9, CBX5, TGFB1, SP3, NUPR1, CCN1, USF1, CDX2, PPP1R13L, PTH1R, TBXT, EFNA5, THY1, STAT3, SOX11, ITGA6, NRXN1, TMPO, WWC1, SOX2, OGA, ANTXR2, SP1, WNT7A, NONO, LOX, BRAF, CRHR2, SMAD5, AHR, FANCC, LAMB1, NFIX, HIF3A, ECM1, HEY2, E2F3, CLDN7, EOMES, RFXANK, MTUS1, CBFB, VGLL4, PDE4D, EHF, CD209, SYK, ZBED6, MYOCD, CST5, MECOM, KDM6B, FGF2, SPP1, HAS2, ZBTB16, PIK3CB, MAP2K6, LYL1, STAT5A, CCN5, CSF2, ETS1, SBDS, NOTCH4, MAX, IL5, FFAR1, SND1, ZBTB7B, PGR, RELA, CHI3L1, AZGP1, FOXO1, HNRNPA2B1, HHEX, SMAD4, PIWIL4, APOE, PDPK1, PTAFR, NOTCH1, WBP2, EGFR, ENTPD5, TNFAIP6, PDLIM2, MCAM, HDAC6, TCF4, EPAS1, TP53BP2, MAP2K3, CCL5, PSMD4, NCOA2, MBD3, TEAD4, FLT1, MAPK1, SMARCA4, CUL7, JUN, FGFR2, PRMT1, EFNA1, EFNA3, POU5F1, SIRT3, CXCL8, NEUROG1, MAFB, IGF2, KDR, CDK19, HEYL, IL1B, CSNK2B, DHX9, ETV5, PTGS2, ALB, HAS1, BRD4, NR2F2, KLF6, PCGF2, UBQLN1, PPID, MRTFB, SF1, FGFR3, FZD7, PAXIP1, HBEGF, ID2, USP4, PDGFRB, NANOG, SPARC, CETP, CLOCK, MECP2, HDAC10, SLC12A6, IGFBP2, LRPAP1, RAC1, MASTL, SPZ1, SNCA, MMP9, UPF2, SAFB, PTTG1, LARP1, PRKAA1, TGFB3, JMJD1C, TEAD1, SMAD2, NEDD4, YBX1, ITGB3, SRSF2, TGFBR2, LAMA4, ZKSCAN3, LCOR, IL13, NOS3, BCL2, INHBA, OPRM1, RGCC, ESR1, INS, HSPA5, HSF1, PRKCD, SKIL, IFT57, AIF1, NDRG1, BMP7, FOXO3, EFNA4, CEBPB, ERBB2, MST1R, EZH2, IKZF3, TP73, SNAI1, PBX1, MNT, SMAD1, PFKFB3, ESR2, TP63, ELK1, NOTCH3, SKP2, SCD, OPN3, MYOC, SIN3B, TPM3, FLI1, TGFB2, JAG1, LGALS1, WWOX, USP48, MAPK9, PPARD, NCOR1, TEAD2, FOXC2, KL, USP7, POSTN, VEGFA, SATB1, DKK1, NKX2-3, TNF, IRF4, SIN3A, MTOR, CALR, STAT1, RND3, EFNA2, ST6GALNAC1, HEY1, CRHR1, SATB2, PARP1, EHD2, COL18A1, DICER1, KDM5B, NOTCH2, MACROH2A1, HNRNPD, MMP1, SPDEF, IL6, HIF1A, TWIST1, RECQL4, PGF, LRP1, HDAC3, SPI1, EGF, CTNNB1, TAL1, MED16, EIF3E, TRPC1, KLF5, BMP6, HIC1, F2R, KISS1, ROR1, SNAI2, MUC1, DDB2, ERG, PIM1, AR, CDH1, C9orf72, POU2F2, KMT2C, ACTA2, IKZF1, TRPS1, ATG7, LPIN1, CDKN1A, SRPK1, KDM6A, E2F1, GATA6, MAD2L2, GLIPR2, DAB2IP, FGF8, SULF2, WNT3A, MYC, SRF, MAPK14, EIF2AK2, KDM1A, ACVR1, PRNP, CEACAM1, SMARCD3, MED12, HCAR1, LGR4, MAPK12, ITGAV, CIP2A, PRKCE, NR1H3, SDCBP, CCN6, FOXM1, RUNX2, DEF6, PROX1, CD44, TREM1, PLD1, SMARCA2, TWIST2, BMPR1A, LATS2, SFN, ZEB1, EZR, CAV1, TEAD3, GLS, EGR1, PTGES, ZNF217, TP53, RAD21, TENM1, PTPN3, NRP2, ATF4, IL2, OLFM2, LASP1, MTA1, IFT20, GLI1, PPARG, PTPRB, SMAD3, IL27, ALK, HIF1AN, LNX2, SREBF1, SYVN1, RFXAP, LATS1, MGAT3, NHERF1, FOXA1, THRB, PLCD1, NFATC2, AMBP, KDM3B, SMC3, PDX1, HAND2, HDAC1, JUNB, CEBPA, DCLK1, IFNG, FGF16, NSUN6, CPXM1, ESRRG, JARID2, IGF1, GHR, HMOX1, FZD8, ZNF503, TGM2, NFKB1, MC1R, FBN1, GDF2, GLI2, MITF, PRKN
Column: 41598_2021_97970_MOESM7_ESM.xlsx-SuppTable6B_UpstreamRegulators-2000-2020_QIAGEN_All_rights_reserved; 41598_2021_97970_MOESM7_ESM.xlsx-SuppTable6B_UpstreamRegulators-Unnamed_13
Caption: Supplementary Information 7

Genes (412): CTSG, FOXO3, CDKN1A, HDAC6, EHF, KDM6B, SMAD3, PGR, CDK19, USP48, EZH2, ZNF217, SRPK1, ETS1, EGF, ALK, PDGFRB, EPAS1, CETP, FOXC2, HDAC1, AR, LAMA4, TBXT, OPRM1, HDAC2, TWIST1, EFNA1, VEGFA, MRTFB, ZBTB16, FZD7, ITGB3, NFKB1, SCD, LASP1, LATS1, HBEGF, TREM1, TNFAIP6, POU5F1, JMJD1C, ACTA2, TAL1, BMPR1A, SPARC, USP7, EGR1, CD209, VGLL4, PPARD, CHI3L1, CEBPB, NUPR1, TGFBR2, CUX1, SIN3B, GATA6, SNAI1, IGFBP2, SP3, SMARCA4, IL2, SPZ1, HEY2, MMP9, MC1R, PROX1, SMAD4, MUC1, CAV1, SIN3A, HAS1, SBDS, TPM3, PTPRB, F2R, TEAD1, EGFR, WBP2, NEUROG1, SKIL, SMAD1, SND1, PIWIL4, HIF1AN, SPI1, MED16, RHOC, FZD8, DCLK1, JAG1, RGCC, PTPN3, MYOC, DICER1, SPP1, KDM3B, NOTCH2, ATG7, IL27, FGF16, ESRRG, RND3, SMAD2, BMP6, SNCA, AMBP, BMP7, ERG, SLIT2, PDPK1, PRKCE, ENTPD5, CEACAM1, NONO, TEAD2, IGF1, LARP1, PGF, CXCL8, TENM1, SULF2, POSTN, NRP2, TEAD3, EIF2AK2, HHEX, HEYL, CEBPA, ESR1, TP53, ATF4, BRD4, MMP1, CCN1, MTOR, KMT2C, RELA, NDRG1, GLIPR2, PTAFR, CST5, IKZF1, DDB2, IRF4, NEDD9, GLI2, SMARCA2, POU2F2, UBQLN1, HMOX1, TGM2, TEAD4, GLI1, GLS, SATB1, CUL7, PDX1, ZFYVE9, FLI1, TP63, TGFB2, TBX5, MAPK1, NCOR1, EFNA3, ZKSCAN3, ZBED6, TWIST2, PTTG1, INHBA, MECP2, SMARCD3, CRHR2, LRPAP1, NHERF1, CTNNB1, MECOM, H2AX, MAP2K6, KDM5B, APOE, RFXAP, NANOG, PRKN, LOX, KDM6A, CRHR1, SOX2, CD44, GHR, PDLIM2, AHR, ERBB2, NOTCH1, FGFR3, PPARG, PCGF2, HAND2, HNRNPA2B1, MAP2K3, FOXO1, CSF2, THRB, RAD21, SYK, MGAT3, KMT2D, SF1, PIM1, SAFB, IL13, MAFB, HDAC10, CLOCK, SFN, LRP1, GATA4, USF1, COL18A1, EFNA5, FLT1, PFKFB3, PIK3CB, ECM1, SMC3, SREBF1, ZNF503, MAD2L2, CDX2, ACSL5, OLFM2, TRPC1, PBX1, NFIX, FGF2, IGF2, ROR1, PSMD4, AIF1, CCN5, SRF, FGFR2, TMPO, TGFB3, ACVR1, IL6, FBN1, NCOA2, LYL1, DHX9, BRD2, DKK1, BMP4, DAB2IP, HNF4A, HAS2, MAX, LCOR, NR1H3, PRMT1, FFAR1, MYOCD, SLC12A6, HCAR1, LGR4, PLCD1, MBD3, LAMB1, OGA, HIF3A, THY1, NRXN1, MTA1, ITGAV, PAXIP1, CCN6, KLF6, STAT3, HIC1, NSUN6, BRAF, MNT, TP53BP2, SPDEF, MED12, SRSF2, SATB2, ZEB1, MCAM, ZBTB7B, DEF6, EFNA2, KLF5, CIP2A, EIF3E, HNRNPD, LGALS3, ESR2, UPF2, TNF, IL17A, ALB, MST1R, ACTG1, FOXA1, PDE4D, MASTL, ID2, SYVN1, PARP1, SDCBP, HSPA5, CDH1, YBX1, RUNX2, RFXANK, JUNB, SMAD5, ELK1, PLD1, MAPK14, IL1B, MTUS1, IKZF3, NR2F2, ETV5, E2F1, GDF2, TCF4, CALR, HEY1, MAPK9, ST6GALNAC1, SP1, RECQL4, FGF8, PTH1R, FOXM1, SOX11, ITGA6, USP4, LPIN1, NEDD4, IFNG, MITF, EHD2, NOTCH3, WNT7A, INS, FN1, JARID2, STAT1, PPID, SIRT3, CBX5, POU2F1, BCL2, IFT20, PRNP, TGFB1, LATS2, PRKCD, AZGP1, TRPS1, EZR, HDAC3, KDR, PPP1R13L, MAPK12, RAC1, KDM1A, PTGS2, MACROH2A1, WWC1, HIF1A, NOS3, E2F3, JUN, CPXM1, PTGES, IL5, MYC, OPN3, KL, ANTXR2, PRKAA1, C9orf72, TP73, CBFB, IFT57, LNX2, STAT5A, IGF2BP3, LGALS1, NFATC2, EOMES, FANCC, CCL5, WNT3A, WWOX, NOTCH4, HSF1, CLDN7, EFNA4, MMP14, CSNK2B, SNAI2, KISS1, SKP2, NKX2-3
Column: 41598_2021_97970_MOESM7_ESM.xlsx-SuppTable6B_UpstreamRegulators-Unnamed_1
Caption: Supplementary Information 7

Paper: PMC8458546 (part 2 of 2)
